Source: Rummagene, which extracts columns of genes from supplementary tables. Genes are given as human symbols even where the study used another organism, and not in the table's order.

Genes (86): ANXA1, ARHGAP6, ARHGEF25, AXIN1, BCORL1, CALR, CCND2, CDK4, CDKN2A, CDKN2B, CHD4, CREB3L1, DDIT3, EED, EGFR, EMSY, EP300, EPHA7, ERBB3, ETV1, ETV6, FAT1, FGF10, FGF23, FGF6, FGFR1, FOXM1, FRS2, GLI1, GLI3, GNAQ, HDAC9, HMGA2, IDO1, IGF1R, IL7R, INHBA, KDM5A, LIN28B, LRP1, LRP1B, LZTR1, MAP3K1, MDM2, MLH1, MTAP, NAB2, NET1, NF1, NFIB, NOTCH1, NR4A3, NTRK2, PAK1, PAK3, PDGFB, PGK1, PPARG, PPP2R2A, PTCH1, PTEN, RAC1, RAD51AP1, RAF1, RECQL, RET, RICTOR, SETD2, SHOC2, SKP2, SMARCA4, SRGAP1, STAT6, SUZ12, TARBP2, TBX3, TCF7L2, TEAD4, TEK, TERT, TP53, TSC1, TSPAN31, TYK2, WRN, YAP1
Column: 432_2025_6209_MOESM5_ESM.xlsx-Sheet1-Unnamed_1

Paper: PMC12078426
